Paper: PMC12779665
Source: Rummagene, which extracts columns of genes from supplementary tables. Genes are given as human symbols even where the study used another organism, and not in the table's order.

Column: 125_2025_Article_6600.nxml-Table_1-Target
Genes (19): SLC2A4, LDLR, RALY, PNPLA3, MTNR1B, PPARG, PELO, ANK1, NKX6-3, VPS13C, DGKB, COBLL1, FAM133A, ADCY5, PROX1, SEC16B, SLC16A11, INS, TCF7L2
